Gene lists read by software from the paper's tables and supplementary files (Rummagene). Names were converted to human gene symbols, whatever the organism studied; row order is not kept.

Genes (423): MRPL52, ADGRG1, CRY1, SLC30A9, ZBTB38, MRPL51, COPS9, FGF12, NDUFA7, NCALD, NUBP2, PRKACB, STK16, FYTTD1, TIMM44, ENPP1, SAR1A, STAT3, DEDD2, ELOVL1, NDUFA13, INO80E, ARID5A, CELA3A, CTRB1, HOOK3, MAN1A1, SLC35F6, EIF3D, PTS, RBCK1, CPA2, SCGN, SPAG9, IER2, TMEM126A, SSH2, HSPA13, HNRNPF, FSTL5, PRMT1, CCDC174, NBEA, ELF3, DDOST, HOPX, DNAJB9, CUL1, DNAJB2, PAM, PTPN2, CELA3B, C1QBP, VWA5B2, MSI2, MRPS31, TMSB4X, STX8, IVNS1ABP, ZNF706, ZC3H11A, TRMO, REG1B, PPP2R1A, POLR2L, C8orf33, SDHAF1, ARL3, UPP1, NOL4, ANXA5, RTL8C, SNRPA1, TAF1D, HS1BP3, SRSF7, EMC9, RHEB, TBCB, OSER1, UBE2D2, DMAC1, ST14, CLPS, PRSS1, MFF, INPP1, UBB, H2AX, BOLA3, PRKCE, SYNPO, FNBP4, MEIS3, CALM2, RBFOX2, TSPAN33, NELFCD, ATP2A3, TBL1XR1, LDHA, ZNF277, POLR2K, PDK4, NAV1, ATF3, RSRP1, DNASE2, NOAZFP, SBF2, NONO, SMOC1, ZNRF1, OAZ1, ZFAND2A, USP16, NOL8, TJP2, S100A11, SLC39A6, ZNF791, SNX19, USP3, ZFHX3, MRPL3, NICOL1, C9orf72, TULP3, ZDHHC14, TMED8, COTL1, NCOR2, CCT5, H2AC6, IGBP1, WHAMM, PKN1, ATG13, SFSWAP, DIP2C, SNRPG, RELB, CD99L2, SPART, ARID4B, ATP5ME, S100A6, MBP, ATP13A1, PCYOX1, POLR2F, MRPS6, ADCY1, CERCAM, NIPSNAP2, AOPEP, CNTN1, COMMD1, CIRSR, CDK13, EIF3F, CHM, ITPKC, DDIT3, KRT10, CDKN2AIP, SPINK4, GSN, CCNK, MYO1D, JUN, CRMP1, NUAK1, TTC3, FAF1, EGFL7, DMAP1, MRPL9, RPL23, PDHB, PCSK2, SERTAD1, PTPRF, MANF, PEG10, EHF, RPL17, TULP4, RBM11, ZNF428, SOAT1, FOXK2, CRIP2, JUND, NFX1, PHF1, ZMYND8, PNLIP, SNAP25, SLC7A2, CSTB, CTNND2, RBM12B, KIAA1217, UROD, GLG1, SCAMP1, ATXN10, SYT13, SYT5, RPL26, YWHAQ, ZNF554, UBE2Q1, ANAPC10, LARP6, RPN2, STX3, NEURL3, HIPK2, PRKAR1A, BCCIP, RRAGD, SPINK1, RNASEH1, TRIR, SERF2, IKZF4, EDIL3, SYPL1, GADD45B, R3HCC1, IMPDH2, XPC, BRD1, GTF3C1, NPTN, VIM, JOSD1, MIA3, OPTN, TMEM115, ATP2C1, PDRG1, VKORC1L1, ATP1B3, GNAZ, ZNF281, RSBN1L, BTG1, PDE8B, POLR2E, MAFF, TUBA1B, KIDINS220, HYOU1, POPDC3, PLEKHM1, CPD, ATXN1, NR1D2, RPH3AL, HPS4, ERICH1, EMC1, DEXI, TRAK1, EEF2, C8orf76, PDCD7, NPY, HS2ST1, SYT4, IFT54, ITGB1, CRIM1, NRCAM, MAEA, GNG4, DIDO1, TM9SF2, MAFB, LARP4B, NKAP, TFRC, DUSP8, AZI2, ZNF430, ZNF267, GADD45A, AKIRIN1, HERPUD1, DNAJA2, SHB, RPS7, MBNL1, C9orf78, C15orf40, RSL24D1, TNFRSF21, NFKBIZ, HOMER1, EIF5A, RPA3, COX7B, TMEM33, FLYWCH1, C1orf52, MED13, ARPC5L, TCP1, NPC1, AZIN1, ATP5F1B, WASL, N4BP2L1, ARPC1B, ZBTB20, LSM8, REG1A, ANXA4, SERINC3, CPA1, NQO2, PLPP5, CREBZF, KIAA1143, FEM1C, CPB1, FGFR1, SBNO2, C12orf57, CLDN4, KIF1A, CTRC, NFE2L2, PAPSS2, U2AF1, ISG20L2, FEZ2, ATP5MK, AIP, SH3RF1, HNRNPD, CSNK1E, NUDT4, H2AZ1, KMT2A, SLIRP, MUC13, BBLN, DEF8, TMEM176B, FAM229A, CERK, ARPC4, PAFAH1B1, SLC25A4, GRSF1, ABHD17A, UQCR10, RAB11FIP1, TMEM70, TRIB1, SCRN1, PPM1L, IRAK1, TRIM52, SUCLA2, TUBB, RAP2B, MPHOSPH8, MCUR1, IRX2, KDSR, PEPD, EIF3H, SYF2, KIF5B, IRF1, USP5, INHBA, CTBS, ALDH9A1, DMXL1, EIF1AX, MTRFR, RHOQ, CD99, DNAJC15, DXO, PSMD7, ILF2, PLA2G1B, CAMLG, DHDDS, AGAP1, CHORDC1, STXBP2, NME1, EIF4A2, ISOC2, STRN3, FGF14, CTRB2, RPS6KA3, PSMD11, SH3KBP1, KDM1A, TBL2, CAMSAP1, HOMER2, SMIM24, LMO7, PCSK1, YIPF6, EGLN2, FXYD3, TMED7, PNISR, SNRPD3, ATF4, SPRYD3
Column: mmc7.xlsx-alpha_de_t2d-Ensemble_Gene_ID
Caption: genes differentially expressed in T2D versus control alpha cells, 238 up-regulated and 228 down-regulated (**Table S6**)  Table S6. DEGs in T2D, related to Figure 3

Genes (426): MCUR1, ZNF554, CREBZF, TMEM126A, DNAJA2, ARPC5L, TMED8, USP3, CSNK1E, ATP5F1B, POLR2L, FSTL5, SYT13, LMO7, S100A11, NCALD, SYT5, SLC7A2, PDHB, SDHAF1, GRSF1, MAEA, ZDHHC14, UQCR10, SBNO2, GADD45A, TRIM52, IRAK1, NICOL1, PCSK1, MRPL52, CRIP2, SYPL1, ELF3, PDK3, GSN, RAB11FIP1, ATP2A3, S100A6, GADD45B, SSH2, USP16, FXYD3, NPC1, ANXA5, ZFAND2A, TRIB1, MAN1A1, RPS6KA3, MUC13, NDUFA13, R3HCC1, RBM11, PNLIP, HIPK2, KIDINS220, RSRP1, DEDD2, ATP5ME, MFF, ZNF277, RPN2, KIF5B, NFX1, SLC25A4, CUL1, PLEKHM1, OPTN, CDKN2AIP, TJP2, H2AZ1, RPL17, IKZF4, CTBS, TM9SF2, NUBP2, PTPN2, EIF3H, ZNF791, FGF14, BOLA3, FOXK2, FAF1, C8orf76, REG1B, AZIN1, ARID4B, FEM1C, MAFF, SH3RF1, CELA3A, NQO2, SBF2, MBP, KMT2A, ATP5MK, PRKCE, SERF2, CHM, DNASE2, LARP6, DIDO1, IRX2, TULP4, FGFR1, EIF3F, EGLN2, SRSF7, RPA3, BCCIP, C1QBP, SFSWAP, TSPAN33, DMAP1, NFE2L2, TUBA1B, TMEM176B, CERK, SNAP25, ISOC2, CELA3B, RBFOX2, NRCAM, IVNS1ABP, GNG4, NPTN, PPP2R1A, EEF2, HPS4, RPH3AL, DIP2C, RPS7, PEG10, TBL2, FGF12, WHAMM, XPC, CRIM1, FYTTD1, HSPA13, PAPSS2, HNRNPD, CPA1, POLR2E, MAFB, HOOK3, NOL8, SLC39A6, PRKACB, AKIRIN1, ZC3H11A, TMEM115, TFRC, TUBB, SH3KBP1, GLG1, POLR2K, RTL8C, FAM229A, C9orf78, TMEM70, RNASEH1, ANXA4, USP5, MED13, NUAK1, TNFRSF21, NBEA, PTPRF, PEPD, SLC35F6, ILF2, RPL26, PDRG1, DMAC1, EDIL3, ZMYND8, HOMER1, FNBP4, CDK13, ZNF281, TBL1XR1, DNAJB9, TRMO, EGFL7, CCDC174, WASL, DMXL1, MRPL3, HYOU1, DEXI, C15orf40, PDE10A, STRN3, PDE8B, COPS9, COTL1, SCAMP1, PRMT1, NOAZFP, TMSB4X, SPART, INO80E, PRSS1, PAFAH1B1, HERPUD1, PRKAR1A, NKAP, RHEB, PSMD11, RAP2B, CLDN4, DDIT3, ATF3, TTC3, NIPSNAP2, NFKBIZ, BBLN, ALDH9A1, SERTAD1, ZBTB20, TXNIP, UBE2Q1, SPAG9, RPL23, ERICH1, UBE2D2, ATG13, C12orf57, ATXN1, NEURL3, CRY1, ENPP1, BRD1, H2AX, HNRNPF, ZNF706, C1orf52, ATXN10, CAMSAP1, VKORC1L1, CPB1, ABHD17A, TULP3, DEF8, FEZ2, LARP4B, REG1A, TAF1D, GTF3C1, SOAT1, STXBP2, KDSR, POLR2F, ATF4, KRT10, NAV1, PDCD7, NCOR2, ARID5A, GNAZ, HOMER2, SUCLA2, NDUFA7, SLC30A9, CTRC, ITGB1, ARPC1B, AOPEP, CLPS, PCSK2, VWA5B2, HS2ST1, FLYWCH1, IFT54, KIF1A, STX8, CCNK, DNAJB2, EIF1AX, COX7B, KIAA1217, SYF2, IER2, NME1, KDM1A, DNAJC15, EIF3D, CD99L2, PDK4, TMED7, TMEM33, SERINC3, SCRN1, SCGN, MPHOSPH8, ATP13A1, ISG20L2, ATP2C1, DHDDS, MYO1D, CRMP1, MIA3, RBCK1, CPD, PPM1L, NUDT4, UROD, SMOC1, TIMM44, NONO, SMIM24, CERCAM, ZFHX3, RELB, EHF, ZNRF1, ADCY1, PTS, INHBA, BTG1, CPA2, STX3, ARL3, SAR1A, INPP1, CD99, SYT4, PNISR, CTRB2, KIAA1143, PLA2G1B, ATP1B3, NR1D2, SHB, COMMD1, RBM12B, MEIS3, CALM2, YIPF6, IRF1, TRAK1, PKN1, SPINK1, RSL24D1, PHF1, ITPKC, STAT3, MTRFR, NOL4, EMC1, PAM, CCT5, SNRPA1, STK16, C8orf33, U2AF1, SPRYD3, H2AC6, UBB, IGBP1, C9orf72, POPDC3, VIM, RRAGD, PSMD7, JOSD1, EIF5A, NPY, JUND, ANAPC10, ZNF430, RHOQ, TCP1, CIRSR, TRIR, HS1BP3, N4BP2L1, ELOVL1, SNRPD3, CHORDC1, NAA38, PCYOX1, MANF, MRPL51, CTRB1, EIF4A2, MRPS31, OSER1, ARPC4, ST14, CAMLG, MRPL9, SYNPO, MRPS6, TBCB, HOPX, ZBTB38, NELFCD, SNRPG, DDOST, MSI2, JUN, RSBN1L, EMC9, IMPDH2, ZNF267, SNX19, PLPP5, ADGRG1, UPP1, YWHAQ, LDHA, SPINK4, MBNL1, AIP, CNTN1, AGAP1, DUSP8, AZI2, CTNND2, CSTB, ZNF428, SLIRP, OAZ1, DXO
Column: mmc7.xlsx-alpha_de_t2d-Gene_symbol
Caption: genes differentially expressed in T2D versus control alpha cells, 238 up-regulated and 228 down-regulated (**Table S6**)  Table S6. DEGs in T2D, related to Figure 3

Genes (183): CAMK2N2, GAPDH, LYPLA1, NDUFB7, PPP1R15A, ROMO1, GLRX, LOXL1, C18orf32, DNAJC8, KIF1A, CHMP2B, CALR, LSM1, ERLEC1, TPM3, FAM219B, CENPV, ATP5PB, ERP29, SSBP1, MT-ND6, TCEAL9, DHRS2, RPS6KL1, RHOA, TMEM38B, SF3B5, SERF2, DDX1, PDCD5, BCAS2, PTP4A1, RPL30, TMCO1, RPL36A, ATP5MC1, LARS1, TARS1, SSR1, RPS3A, ATRAID, LTAP1, HNRNPF, NDUFA6, MAPRE1, SCGB2A1, GCSH, CHMP3, NOP10, NDFIP2, MRPL4, SDR39U1, MRPL22, MED30, SNRPD1, DMWD, RPS25, RPS23, RPL37, CTSL, MRPL57, BUD31, RPN2, HLA-A, PA2G4, PSMA7, HMGB1, SNU13, ING3, ATP6V1A, COMT, RPS20, HSPA9, MT-ND5, POLR2K, STXBP2, CLEC11A, SARNP, JOSD2, ILK, ETFRF1, RHBDD2, NDUFB4, RP9, RPL38, RPL29, NDUFA11, TUFM, HSP90AA1, ASPHD1, PEMT, VDAC2, AIMP1, PTMA, PSMA6, TXN, TMEM9B, SDHAF3, HINT1, BRD2, SCAMP4, CXCL8, ZFR2, HNRNPC, MRPL47, PPT1, ATP5ME, TMED1, ACO2, ZDHHC12, MPC1, TMEM60, CELA3A, TMEM192, PRNP, FGFR1OP2, DOHH, SLC3A2, TIMP2, BLOC1S6, DDX18, TAF11, HSP90AB1, AGPAT5, KRTCAP2, DDIT3, CD99, LAMTOR1, NDUFAB1, UBXN4, SVIP, CYSTM1, RPL26, PALLD, AHI1, PLEKHF2, CSTB, SERBP1, GANAB, ZNF706, ABHD10, ATP5F1B, CPT2, MLF1, ASAH1, EXOG, LAPTM4A, PET100, CHGB, MGAT4A, PIGH, TCEAL4, TRMT112, KRT8, RSL24D1, TRAF7, CYCS, SF3B6, SERTAD1, TCEAL1, PPP1R16A, RPL39, TMSB10, TAF9, HES6, PNMA8A, PSMB9, BBLN, THAP11, KCTD18, GOT1, SNRPC, SNTA1, LSM7, VKORC1, EIF4A2, F10, CAPZA2, WDR83OS, GNG4, TMEM147, RRAGD
Column: mmc7.xlsx-Sheet1-T1D_up; mmc7.xlsx-Sheet2-Unnamed_0
Caption: genes differentially expressed in T2D versus control alpha cells, 238 up-regulated and 228 down-regulated (**Table S6**)  Table S6. DEGs in T2D, related to Figure 3

Genes (151): C12orf75, TSPYL2, TERF2IP, CTRB2, TMOD1, SRSF9, BAG1, KRT10, UBE2Q2, H1-10, SRM, NPDC1, PTPRT, VPS26B, CRYBA2, TXNIP, UCHL1, EGR1, AGPAT2, TRIR, SLC7A8, SLC36A4, FMN2, NENF, PCSK1N, FTH1, RPS29, NBL1, OGA, MTCH1, MORF4L1, TUBA1A, SLC30A8, MISP, UBXN6, UNC80, PAM, TRAPPC12, PCSK2, MOB1B, RANBP1, GSTA4, SUDS3, JUNB, MRPS34, PRELID1, C1QBP, ZDHHC24, SYT11, C1orf122, C1QTNF4, GNB2, HMGN1, LMNA, FOS, DUT, TANC2, INO80E, ATXN10, TUSC3, MRPL23, IDI1, TRAK1, H2AZ2, PTMS, FRMD4B, MLXIPL, KCNMA1, CTRB1, CTNND2, ORAI2, GSTM3, GCH1, PITHD1, TMEM160, IGFBP2, NICOL1, MAP2K2, SESN3, DMTN, DVL3, FEV, KCMF1, FADS1, CST3, GLRX5, SLC2A4RG, SCAND1, CALY, ARL3, TBL1XR1, PPP1R1A, EIF5A, KLHDC2, CDIPT, ASPH, HNRNPH1, AKR7A2, TSR3, SPC25, UBALD2, SPINT2, RASD1, CMTM8, RPS2, UQCRFS1, CPE, CHGA, PRSS3, DUSP1, MYDGF, ABHD15, MARCKS, CHCHD10, IER2, JUND, KCNJ6, TXNL4A, NUCKS1, NDUFAF8, GNAI2, ITM2B, PTPRN2, INSIG1, SRSF2, CBX6, PCP4, ATP5F1D, STX16, STUB1, PAK3, MMP24OS, PSPC1, PFN1, APLP1, REG1B, PCBP2, TMX4, CYC1, SRP14, PEG10, REG3A, MAGED1, FAM131A, SRSF5, GADD45GIP1, CCAR1, SCD, SPMIP6, CNIH2, SMARCA1
Column: mmc7.xlsx-Sheet1-T1D_down; mmc7.xlsx-Sheet2-Unnamed_2
Caption: genes differentially expressed in T2D versus control alpha cells, 238 up-regulated and 228 down-regulated (**Table S6**)  Table S6. DEGs in T2D, related to Figure 3

Genes (207): EGFL7, C9orf72, CUL1, POPDC3, IFT54, SH3RF1, CHORDC1, NOAZFP, ERICH1, ZNF706, ZMYND8, DNAJA2, TRIM52, CRY1, TAF1D, KIAA1217, EIF4A2, HNRNPD, NPC1, FNBP4, ELOVL1, RBFOX2, DUSP8, DXO, RBM12B, NFE2L2, PDRG1, ZFHX3, ZBTB20, MTRFR, RAB11FIP1, STRN3, CSNK1E, RPL17, ZNF430, NDUFA7, C9orf78, N4BP2L1, SRSF7, MAFF, MBP, C8orf33, MRPL9, EIF3D, RNASEH1, UPP1, FOXK2, HPS4, IRF1, INO80E, STK16, SNRPA1, CCDC174, PDCD7, DNAJB2, FEM1C, H2AC6, EGLN2, C12orf57, C15orf40, KIF1A, EMC9, SDHAF1, CLDN4, IGBP1, TSPAN33, ZBTB38, TXNIP, RPL23, NONO, TULP3, RBM11, ZNF281, STX3, STAT3, C8orf76, NUBP2, ZNF267, BRD1, SERTAD1, UBE2D2, ARID4B, TJP2, ARID5A, ELF3, FAM229A, TCP1, AZI2, INPP1, RSL24D1, AKIRIN1, MAEA, SAR1A, ZNF277, SBNO2, SSH2, PLEKHM1, USP3, CTBS, JUND, TBL2, ITPKC, TMEM70, LARP6, RBCK1, TRAK1, KIAA1143, CAMSAP1, TBL1XR1, PSMD11, EEF2, ZNF428, CIRSR, TRMO, UROD, PSMD7, RPS7, RPA3, SNX19, RAP2B, ARPC5L, SPAG9, ANAPC10, DMXL1, ZFAND2A, GADD45B, XPC, MRPS31, ISG20L2, NOL8, JOSD1, DEDD2, PNISR, ATG13, HERPUD1, DDIT3, FLYWCH1, NFX1, PLPP5, NKAP, CAMLG, WHAMM, CDKN2AIP, PHF1, RHOQ, EIF3H, NAA38, PKN1, ATXN1, INHBA, HNRNPF, TMEM115, RSRP1, R3HCC1, IER2, DNAJB9, IRAK1, TIMM44, JUN, RSBN1L, PAFAH1B1, CDK13, BBLN, IKZF4, U2AF1, EHF, SPART, AOPEP, MCUR1, CREBZF, MFF, RRAGD, MIA3, HS1BP3, SFSWAP, MPHOSPH8, SYPL1, KDSR, RELB, C1orf52, KMT2A, OSER1, ABHD17A, UBE2Q1, EIF3F, ZNF791, EIF5A, ZNF554, RPL26, USP16, NEURL3, ATF3, BTG1, CCNK, NFKBIZ, OPTN, GADD45A, ILF2, DEF8, SYF2, DEXI, DHDDS, RHEB, TRIR, SHB, ATF4, H2AX
Column: mmc7.xlsx-Sheet1-T2D_up; mmc7.xlsx-Sheet2-Unnamed_4
Caption: genes differentially expressed in T2D versus control alpha cells, 238 up-regulated and 228 down-regulated (**Table S6**)  Table S6. DEGs in T2D, related to Figure 3

Genes (219): GNAZ, POLR2L, SERF2, CSTB, ITGB1, AIP, STX8, NOL4, ATXN10, UQCR10, LDHA, KDM1A, SLC25A4, MAFB, SBF2, FEZ2, NQO2, SNRPG, NAV1, GRSF1, YIPF6, PDHB, HIPK2, GNG4, PNLIP, OAZ1, CTRB1, CD99, ST14, SYT5, FSTL5, TFRC, TUBB, MBNL1, PRSS1, NCOR2, REG1A, BCCIP, HOOK3, RPH3AL, SMIM24, CPB1, CPD, NUAK1, EMC1, LARP4B, CTRB2, SYT13, MSI2, SPINK4, SLC7A2, LMO7, DNASE2, SLC35F6, TMEM176B, HOMER1, CALM2, MRPL3, IRX2, COTL1, VWA5B2, PPM1L, ATP5F1B, NICOL1, ANXA5, GTF3C1, SLC39A6, COX7B, SH3KBP1, VIM, SPINK1, ZNRF1, SMOC1, NCALD, TMSB4X, DMAP1, PLA2G1B, NELFCD, NME1, CERK, TUBA1B, RPS6KA3, NBEA, AGAP1, SNRPD3, YWHAQ, MEIS3, CLPS, SCRN1, GLG1, POLR2K, UBB, MRPS6, CRMP1, STXBP2, BOLA3, ADCY1, ATP2A3, RPN2, ATP1B3, PRKACB, POLR2F, MUC13, IVNS1ABP, SOAT1, KRT10, ALDH9A1, POLR2E, HOPX, PRKAR1A, C1QBP, CELA3B, MANF, NUDT4, TMED8, PEG10, PCYOX1, EDIL3, PDK4, MAN1A1, TMEM33, DIP2C, VKORC1L1, KIF5B, HYOU1, TNFRSF21, TM9SF2, HOMER2, CTNND2, CELA3A, MED13, PTPN2, ANXA4, PTS, PAM, SCGN, ENPP1, ARPC4, SUCLA2, AZIN1, CNTN1, SNAP25, ATP5ME, SLC30A9, S100A11, ARL3, TTC3, PCSK1, CCT5, TBCB, COMMD1, DNAJC15, FGF12, MYO1D, KIDINS220, ATP13A1, NRCAM, FXYD3, SERINC3, FAF1, RTL8C, ATP5MK, HSPA13, NIPSNAP2, ZC3H11A, PCSK2, COPS9, PTPRF, S100A6, CPA2, FGF14, DIDO1, DDOST, DMAC1, NR1D2, CERCAM, NPY, CRIP2, ARPC1B, PPP2R1A, ISOC2, CTRC, SYNPO, FYTTD1, SCAMP1, PDK3, FGFR1, USP5, H2AZ1, PDE8B, HS2ST1, PDE10A, EIF1AX, SLIRP, REG1B, SYT4, TMED7, GSN, MRPL51, TULP4, MRPL52, IMPDH2, PAPSS2, CRIM1, PEPD, CD99L2, ZDHHC14, TMEM126A, PRMT1, ATP2C1, PRKCE, ADGRG1, TRIB1, WASL, NPTN, CPA1, NDUFA13, CHM, SPRYD3
Column: mmc7.xlsx-Sheet1-T2D_down; mmc7.xlsx-Sheet2-Unnamed_6
Caption: genes differentially expressed in T2D versus control alpha cells, 238 up-regulated and 228 down-regulated (**Table S6**)  Table S6. DEGs in T2D, related to Figure 3

Genes (173): CXCL8, SERBP1, RPL30, ASPHD1, ASAH1, TMED1, BRD2, HMGB1, PIGH, F10, FAM219B, PSMA6, PSMB9, PDCD5, COMT, RPL38, RPS20, NDUFB7, KCTD18, RPN2, PSMA7, RPS25, HLA-A, TMEM147, RHBDD2, PTMA, TCEAL4, SCGB2A1, TAF11, PPP1R16A, CAMK2N2, GAPDH, PA2G4, TCEAL1, LSM7, SSR1, ATP6V1A, SF3B5, PRNP, TRMT112, SDHAF3, ATP5PB, ERLEC1, TAF9, VDAC2, GNG4, TMEM192, CHMP2B, AHI1, CD99, SSBP1, PNMA8A, CSTB, WDR83OS, TARS1, GOT1, BLOC1S6, MRPL22, RPS23, LOXL1, TMEM38B, MPC1, PET100, TXN, BCAS2, JOSD2, HNRNPC, ILK, HSP90AB1, SF3B6, ROMO1, GANAB, PPP1R15A, MRPL4, MGAT4A, CHMP3, MAPRE1, TMEM9B, THAP11, ATP5ME, DDX18, CPT2, TMSB10, TMCO1, RPS6KL1, FGFR1OP2, C18orf32, TMEM60, CENPV, NDFIP2, KRT8, NDUFA6, SNU13, NDUFAB1, ZDHHC12, ING3, RPL39, CHGB, CYSTM1, CYCS, ETFRF1, GCSH, STXBP2, NDUFB4, DNAJC8, CELA3A, EXOG, ACO2, PPT1, SDR39U1, CTSL, ERP29, KRTCAP2, MED30, CALR, SVIP, CAPZA2, TIMP2, HES6, LSM1, SCAMP4, DDX1, MT-ND5, RPL36A, SNRPC, RPL29, TPM3, HSP90AA1, PEMT, SLC3A2, HINT1, PALLD, ABHD10, ATP5F1B, TRAF7, AIMP1, ATP5MC1, SERF2, DMWD, AGPAT5, TCEAL9, TUFM, POLR2K, VKORC1, DHRS2, RHOA, PTP4A1, RPL37, SARNP, MRPL57, NDUFA11, DOHH, LTAP1, ZFR2, GLRX, HSPA9, BUD31, RP9, RPS3A, ATRAID, CLEC11A, LARS1, NOP10, UBXN4, PLEKHF2, MRPL47, SNTA1, SNRPD1, MLF1, LAPTM4A, LYPLA1, MT-ND6, LAMTOR1
Column: mmc7.xlsx-Sheet1-T1D_up_only
Caption: genes differentially expressed in T2D versus control alpha cells, 238 up-regulated and 228 down-regulated (**Table S6**)  Table S6. DEGs in T2D, related to Figure 3

Genes (139): UQCRFS1, C1orf122, CCAR1, NENF, DUT, OGA, MARCKS, GSTM3, TMOD1, RPS29, FRMD4B, SRSF5, BAG1, GSTA4, APLP1, MYDGF, VPS26B, MISP, ASPH, EGR1, TRAK1, DVL3, ATP5F1D, FOS, EIF5A, PAK3, SCAND1, TXNL4A, CST3, MMP24OS, SYT11, PRELID1, PTPRT, SPC25, RPS2, TSPYL2, TRAPPC12, UCHL1, MOB1B, SLC7A8, STX16, UBALD2, PCSK1N, TXNIP, GCH1, GNAI2, SMARCA1, FEV, FAM131A, SRSF9, IDI1, STUB1, DUSP1, SRM, CRYBA2, CALY, ZDHHC24, MRPL23, CHGA, C12orf75, MAGED1, KCNMA1, FMN2, SLC30A8, FTH1, UBXN6, PRSS3, PCBP2, SRP14, ORAI2, TUBA1A, KLHDC2, CHCHD10, IGFBP2, NDUFAF8, SPINT2, UNC80, PCP4, PITHD1, SPMIP6, PSPC1, MTCH1, INO80E, FADS1, PPP1R1A, AGPAT2, CNIH2, AKR7A2, ABHD15, PTPRN2, H1-10, CDIPT, INSIG1, NPDC1, TBL1XR1, JUND, UBE2Q2, HMGN1, TSR3, CMTM8, CBX6, GLRX5, SESN3, H2AZ2, MLXIPL, NBL1, LMNA, TMX4, SRSF2, TERF2IP, MORF4L1, GNB2, ITM2B, KCNJ6, TANC2, CPE, RASD1, TRIR, MRPS34, PFN1, REG3A, NUCKS1, MAP2K2, IER2, TMEM160, HNRNPH1, JUNB, KCMF1, C1QTNF4, SLC36A4, PTMS, SUDS3, DMTN, SCD, TUSC3, SLC2A4RG, CYC1, GADD45GIP1, RANBP1
Column: mmc7.xlsx-Sheet1-T1D_down_only
Caption: genes differentially expressed in T2D versus control alpha cells, 238 up-regulated and 228 down-regulated (**Table S6**)  Table S6. DEGs in T2D, related to Figure 3

Genes (197): SFSWAP, PLPP5, C1orf52, SPART, OSER1, NFE2L2, TMEM115, BTG1, C9orf72, SHB, CREBZF, FOXK2, SRSF7, CHORDC1, UPP1, MCUR1, ZNF791, JUN, KMT2A, C8orf76, TBL1XR1, DEXI, ERICH1, PKN1, PDCD7, EHF, RPL23, ZNF281, HNRNPD, UBE2D2, ATG13, FAM229A, TRAK1, EIF3F, NFKBIZ, NOL8, ELF3, STAT3, PHF1, ZNF277, UBE2Q1, CDKN2AIP, HS1BP3, NFX1, INHBA, U2AF1, NONO, TXNIP, KDSR, CUL1, USP16, FNBP4, EIF5A, EIF3H, ZFAND2A, TRMO, RBM11, RAP2B, RPA3, TULP3, TSPAN33, DEF8, PDRG1, SDHAF1, ISG20L2, C12orf57, PSMD11, MTRFR, KIAA1143, TCP1, ZBTB38, ZNF554, FEM1C, ATXN1, XPC, RBM12B, ILF2, STK16, NAA38, MAFF, INO80E, NEURL3, ANAPC10, NKAP, FLYWCH1, CAMLG, MAEA, DXO, IGBP1, KIAA1217, ZNF428, RSBN1L, SSH2, PSMD7, EGFL7, DUSP8, NPC1, SYPL1, RPS7, C15orf40, TMEM70, RHOQ, AKIRIN1, DEDD2, RSRP1, DNAJB9, IRAK1, CTBS, ZNF267, C8orf33, IFT54, ARID4B, USP3, MRPS31, RAB11FIP1, ZBTB20, PLEKHM1, CLDN4, TIMM44, AZI2, PAFAH1B1, SH3RF1, LARP6, SYF2, CCNK, RBCK1, STX3, ZNF430, MFF, JOSD1, TRIR, MIA3, R3HCC1, DNAJB2, SNX19, NOAZFP, C9orf78, HPS4, TBL2, RPL17, STRN3, NDUFA7, ARPC5L, SNRPA1, IER2, CDK13, RHEB, N4BP2L1, MPHOSPH8, GADD45B, EGLN2, GADD45A, IKZF4, ZFHX3, TRIM52, ITPKC, AOPEP, CIRSR, WHAMM, DNAJA2, DHDDS, DMXL1, H2AX, POPDC3, ATF3, INPP1, CCDC174, CAMSAP1, H2AC6, HERPUD1, EEF2, TJP2, TAF1D, CRY1, NUBP2, ARID5A, RNASEH1, UROD, ZMYND8, JUND, MBP, CSNK1E, OPTN, EMC9, RBFOX2, SAR1A, IRF1, PNISR, SBNO2, ELOVL1, SPAG9, EIF3D, BRD1, ABHD17A, MRPL9, RELB, ATF4
Column: mmc7.xlsx-Sheet1-T2D_up_only
Caption: genes differentially expressed in T2D versus control alpha cells, 238 up-regulated and 228 down-regulated (**Table S6**)  Table S6. DEGs in T2D, related to Figure 3

Genes (207): PTS, NBEA, GTF3C1, VKORC1L1, CELA3B, TBCB, WASL, DIP2C, CD99L2, ARPC1B, ATP1B3, FAF1, S100A11, SLIRP, CNTN1, FXYD3, SLC39A6, NCALD, RTL8C, SLC7A2, IRX2, MAN1A1, HOMER2, ANXA4, YWHAQ, IMPDH2, PCYOX1, LMO7, FGF14, SLC35F6, ADCY1, NUAK1, RPH3AL, OAZ1, TFRC, ST14, PLA2G1B, PAPSS2, DMAC1, CTRC, PEPD, MUC13, SPINK4, SLC30A9, SUCLA2, EIF1AX, CCT5, MRPL51, ATP2C1, LDHA, BCCIP, NPTN, HSPA13, VWA5B2, MED13, NOL4, TMED8, POLR2L, CRMP1, NRCAM, ZDHHC14, ATP5MK, ARPC4, EDIL3, MEIS3, GNG4, NDUFA13, ADGRG1, NQO2, MRPL3, CRIP2, TTC3, PRSS1, SERF2, TMEM126A, SNAP25, REG1A, DNASE2, COMMD1, YIPF6, NIPSNAP2, S100A6, PNLIP, CERCAM, VIM, STXBP2, POLR2E, NR1D2, FEZ2, PCSK1, ATP5ME, DDOST, ENPP1, ATP5F1B, NPY, PPP2R1A, PDE10A, HYOU1, DNAJC15, SMIM24, TULP4, NME1, CD99, FGF12, COPS9, MRPS6, SPINK1, RPS6KA3, SYT13, RPN2, SYT5, DMAP1, ATP2A3, USP5, TMEM33, GRSF1, NCOR2, TRIB1, CLPS, BOLA3, PPM1L, UQCR10, HIPK2, SCAMP1, UBB, TUBA1B, KDM1A, SERINC3, TUBB, PTPRF, ITGB1, MBNL1, SCRN1, SOAT1, GSN, HS2ST1, DIDO1, MANF, ALDH9A1, HOPX, EMC1, TM9SF2, GLG1, TMED7, ATP13A1, FYTTD1, NUDT4, CALM2, FGFR1, CPA2, CSTB, SYNPO, SMOC1, PRKAR1A, MAFB, SYT4, PRKACB, H2AZ1, KIF5B, SBF2, NELFCD, PTPN2, SNRPG, HOMER1, TNFRSF21, COX7B, CELA3A, PRMT1, PDE8B, KIDINS220, STX8, MSI2, NAV1, SH3KBP1, CPB1, CRIM1, MRPL52, SPRYD3, AGAP1, MYO1D, ISOC2, FSTL5, CHM, PDK3, AZIN1, COTL1, CERK, AIP, GNAZ, TMSB4X, LARP4B, TMEM176B, POLR2F, POLR2K, SNRPD3, SCGN, ZC3H11A, IVNS1ABP, SLC25A4, CPA1, ZNRF1, PDK4, PDHB, HOOK3, PRKCE, CPD, ANXA5
Column: mmc7.xlsx-Sheet1-T2D_down_only
Caption: genes differentially expressed in T2D versus control alpha cells, 238 up-regulated and 228 down-regulated (**Table S6**)  Table S6. DEGs in T2D, related to Figure 3

Genes (349): DDIT3, TUSC3, GADD45A, RBCK1, SLC30A8, OSER1, PSPC1, PAM, TJP2, IGBP1, RAP2B, IER2, TBL2, BTG1, TMEM115, AKIRIN1, NFKBIZ, TMEM160, PDCD7, RPL26, ZNF267, TANC2, SNX19, RANBP1, STK16, DUSP8, EGFL7, CHGA, NUBP2, DUSP1, EEF2, CAMSAP1, MORF4L1, INPP1, EIF5A, PHF1, PPP1R1A, STX16, OGA, DXO, NONO, RRAGD, C12orf75, DMXL1, INSIG1, FADS1, MAEA, SERTAD1, ARPC5L, FMN2, PITHD1, EHF, FOS, N4BP2L1, IDI1, ITPKC, AOPEP, SPINT2, DUT, MAP2K2, MAFF, JOSD1, CTRB2, CUL1, U2AF1, NOAZFP, HERPUD1, CAMLG, ABHD17A, SRSF2, PRSS3, FNBP4, TSPYL2, NENF, ZBTB38, PTPRT, USP16, NICOL1, TMEM70, PLEKHM1, NDUFA7, MAGED1, TCP1, CALY, ZNF428, EIF3D, DVL3, GNB2, KMT2A, PAK3, UBE2Q2, SYF2, STRN3, TBL1XR1, RAB11FIP1, CNIH2, RPL23, RPA3, NFE2L2, KCNMA1, FTH1, CDIPT, CCAR1, C1orf122, EIF3H, ZFHX3, RBM12B, MCUR1, C8orf76, JUND, IKZF4, NEURL3, STAT3, SLC2A4RG, NUCKS1, PFN1, NPDC1, CST3, SPC25, ARID4B, STX3, SPART, PLPP5, SH3RF1, PCP4, GSTM3, NBL1, MRPS31, CPE, DMTN, SPAG9, GNAI2, ARID5A, JUN, HPS4, RSRP1, H2AZ2, ATF4, PCSK1N, ISG20L2, ATXN1, UQCRFS1, MRPS34, CTBS, SRSF7, KRT10, SRSF9, XPC, SCAND1, ATP5F1D, SRSF5, CDK13, SLC36A4, CDKN2AIP, REG1B, NOL8, USP3, MISP, GADD45B, RSBN1L, MTRFR, MRPL9, UPP1, MLXIPL, FRMD4B, KCMF1, ZNF430, NFX1, KIAA1143, CHORDC1, ATXN10, AGPAT2, ZMYND8, ZDHHC24, REG3A, FEM1C, UBE2D2, H2AC6, SAR1A, TRMO, MPHOSPH8, SNRPA1, EIF4A2, INO80E, PSMD11, JUNB, SESN3, TUBA1A, H2AX, EGR1, RHEB, DEF8, MBP, DEDD2, KDSR, GADD45GIP1, ZNF791, MOB1B, RPL17, TRAK1, ZNF706, PAFAH1B1, ANAPC10, ELOVL1, C9orf78, TXNL4A, STUB1, GLRX5, EIF3F, R3HCC1, DNAJB2, LMNA, CLDN4, UNC80, LARP6, PCSK2, HS1BP3, DNAJB9, MTCH1, SFSWAP, CSNK1E, ASPH, BRD1, FAM229A, MIA3, TSR3, KIF1A, BBLN, CCDC174, INHBA, DEXI, RPS7, ITM2B, TIMM44, NDUFAF8, POPDC3, ELF3, CREBZF, DHDDS, C1QBP, CMTM8, TSPAN33, ORAI2, CBX6, RBM11, PTPRN2, UCHL1, GSTA4, PRELID1, RPS2, PTMS, SSH2, NAA38, SYT11, C1QTNF4, NPC1, ILF2, TERF2IP, SLC7A8, IGFBP2, APLP1, SYPL1, ZNF281, FEV, SHB, TRIM52, AKR7A2, ZNF277, KIAA1217, CHCHD10, MARCKS, CCNK, MFF, UROD, SRP14, C9orf72, EMC9, PNISR, SMARCA1, VPS26B, CRYBA2, BAG1, TXNIP, PKN1, UBXN6, GCH1, RNASEH1, TAF1D, PSMD7, IRF1, HNRNPH1, CTNND2, UBALD2, TMX4, ATF3, FOXK2, RSL24D1, SRM, WHAMM, IRAK1, MMP24OS, SUDS3, ERICH1, PEG10, ZNF554, CRY1, SBNO2, HNRNPD, KCNJ6, FAM131A, ZBTB20, HNRNPF, RHOQ, RASD1, PCBP2, NKAP, TRIR, C8orf33, CYC1, PDRG1, KLHDC2, SCD, ARL3, RPS29, IFT54, OPTN, MRPL23, C12orf57, SDHAF1, DNAJA2, CTRB1, EGLN2, UBE2Q1, CIRSR, FLYWCH1, HMGN1, RELB, SPMIP6, TULP3, ZFAND2A, TMOD1, C15orf40, AZI2, MYDGF, TRAPPC12, H1-10, C1orf52, ATG13, RBFOX2
Column: mmc7.xlsx-Sheet3-ABHD15; mmc7.xlsx-Sheet3-ABHD15_1
Caption: genes differentially expressed in T2D versus control alpha cells, 238 up-regulated and 228 down-regulated (**Table S6**)  Table S6. DEGs in T2D, related to Figure 3

Genes (329): STUB1, RP9, UBE2Q2, TARS1, GLRX5, LTAP1, AGPAT2, IGFBP2, TAF11, NICOL1, TMED1, HMGB1, UBALD2, RASD1, SERF2, CYCS, WDR83OS, AKR7A2, TMOD1, PCBP2, DDX18, ARL3, LSM1, CELA3A, JUNB, FEV, GCH1, VPS26B, PCP4, CD99, RPS20, TRAK1, PRELID1, CMTM8, ATP6V1A, AIMP1, MOB1B, CTRB1, ATP5MC1, HSP90AB1, TMEM192, DMWD, BUD31, CENPV, C18orf32, SRSF5, TMEM147, KCNJ6, TRAF7, ZDHHC12, CPE, SRP14, PTMS, CALR, EGR1, RPL38, TCEAL1, PITHD1, SVIP, GOT1, SERBP1, NDUFAB1, LSM7, PA2G4, SPC25, NDUFA6, INO80E, BBLN, ATRAID, DNAJC8, H1-10, GADD45GIP1, ATP5F1B, SCGB2A1, MORF4L1, RPL37, ATP5ME, BCAS2, OGA, TMEM60, KIF1A, H2AZ2, TUBA1A, CTRB2, PEMT, DVL3, MAGED1, JUND, PTMA, KLHDC2, DMTN, RRAGD, TXNL4A, BAG1, MPC1, MGAT4A, SPMIP6, CSTB, KCNMA1, PPP1R1A, MMP24OS, NDUFB7, MRPL4, RANBP1, GNB2, TRAPPC12, MRPS34, DDIT3, CALY, PCSK1N, DHRS2, SF3B5, ERP29, TUSC3, NDUFA11, TRMT112, HNRNPF, ITM2B, RPL36A, VDAC2, ACO2, C1QTNF4, HINT1, PPT1, MRPL57, RPS6KL1, PEG10, SF3B6, ABHD10, THAP11, FAM131A, PRSS3, TXN, CAPZA2, FADS1, IDI1, ASPHD1, RPN2, MISP, CHGB, UCHL1, CBX6, SCD, RSL24D1, STXBP2, TCEAL9, TMEM9B, RHBDD2, PPP1R16A, LARS1, KRTCAP2, STX16, TMEM38B, ATP5PB, JOSD2, SARNP, GSTA4, HLA-A, EXOG, HNRNPC, AHI1, SLC36A4, KRT10, KCMF1, SLC7A8, CHMP2B, TSPYL2, CST3, AGPAT5, HMGN1, CDIPT, MAPRE1, CTNND2, FTH1, SLC30A8, SUDS3, ABHD15, GCSH, TMEM160, SNU13, BRD2, LAMTOR1, LAPTM4A, CCAR1, ERLEC1, PFN1, RPS2, CHCHD10, IER2, PAK3, FMN2, SESN3, TMCO1, PSMA7, TSR3, TANC2, SDR39U1, SLC3A2, PPP1R15A, PTP4A1, FRMD4B, SCAMP4, PSPC1, MRPL22, HSPA9, CLEC11A, ORAI2, HNRNPH1, GLRX, PRNP, FOS, RPL30, PCSK2, TMX4, CAMK2N2, APLP1, SSBP1, RPL29, SCAND1, C1orf122, RHOA, AK6, SERTAD1, SNRPC, UBXN4, INSIG1, TRIR, GAPDH, PALLD, NENF, NDFIP2, FAM219B, PAM, REG1B, ZNF706, C1QBP, UNC80, ATXN10, SRSF2, DUT, NUCKS1, SMARCA1, SNTA1, ZDHHC24, ATP5F1D, PSMB9, TERF2IP, PET100, LOXL1, CRYBA2, ASPH, COMT, VKORC1, MTCH1, CYSTM1, SRSF9, EIF5A, FGFR1OP2, MLXIPL, ASAH1, MLF1, RPL39, SPINT2, LMNA, NPDC1, EIF4A2, POLR2K, SDHAF3, UBXN6, REG3A, RPL26, TBL1XR1, MRPL47, TIMP2, DOHH, KCTD18, BLOC1S6, PLEKHF2, CXCL8, GNAI2, CHGA, PSMA6, NDUFAF8, CNIH2, TCEAL4, LYPLA1, DDX1, CHMP3, TPM3, HSP90AA1, SLC2A4RG, MAP2K2, HES6, SRM, PTPRT, TUFM, PTPRN2, CPT2, PNMA8A, DUSP1, MED30, GSTM3, RPS25, ILK, RPS23, GNG4, SYT11, SSR1, GANAB, ETFRF1, PIGH, KRT8, F10, ZFR2, MRPL23, SNRPD1, ING3, CTSL, NOP10, C12orf75, ROMO1, CYC1, TMSB10, PDCD5, MYDGF, RPS29, UQCRFS1, NDUFB4, RPS3A
Column: mmc5.xlsx-Sheet1-Ensemble_Gene_ID
Caption: 193 were up-regulated and 153 were down-regulated versus cells from the control, normoglycemic group (**Table S4**)  Table S4. DEGs in T1D, related to Figure 3

Paper: PMC9483809 (part 1 of 2)
